Source: Rummagene, which extracts columns of genes from supplementary tables. Genes are given as human symbols even where the study used another organism, and not in the table's order.

Genes (6): PTPN2 NKX2-3 TNFSF15 PTGER4 ZNF365 PSMG1
Column: pone.0022688.s001.docx-0-Supplementary_Table_S1_1
Caption: of previously described allelic distributions of SNPs of genes/loci analyzed is depicted in Supplementary **Table S1**  Allelic distributions of single nucleotide polymorphisms (SNP) analyzed in the previously published studies and in the current study.(DOCX)  Click here for additional data file

Paper: PMC3144927
